Paper: PMC4687042
Source: Rummagene, which extracts columns of genes from supplementary tables. Genes are given as human symbols even where the study used another organism, and not in the table's order.

Column: srep18661-s6.xls-TW-GENE_NAME
Caption: Supplementary Table 5
Genes (32): ADD1, ATAD2, ATP6V1C1, CD209, CERT1, CNOT3, CSNK2A1, CTNNB1, DDX54, FLAD1, GAPDH, GNL2, HSPA5, LMAN1, MRPL32, NOP2, OAZ1, PRPF3, RAB14, RAD21, RCC1, RPS9, SDHA, SKAP2, STARD7, SURF4, TAX1BP1, TPI1, U2AF2, UPP1, UPP2, VARS1

Column: srep18661-s6.xls-TL-GENE_NAME
Caption: Supplementary Table 5
Genes (17): ADD1, CD209, CERT1, CNOT3, CTNNB1, DDX54, FLAD1, GAPDH, GNL2, HSPA5, LMAN1, OAZ1, RAB14, SDHA, STARD7, SURF4, VARS1

Column: srep18661-s6.xls-TH-GENE_NAME
Caption: Supplementary Table 5
Genes (14): ANXA4, CD209, CERT1, DDX54, GAPDH, GNL2, HSPA5, LMAN1, NUP155, OAZ1, RAB14, STARD7, SURF4, VARS1
